Source: Rummagene, which extracts columns of genes from supplementary tables. Genes are given as human symbols even where the study used another organism, and not in the table's order.

Genes (5): ASAH1 GC HR MASTL NR3C2
Column: 41598_2022_Article_23413.nxml--Trait
Caption: and BRRI dhan71 is a medium slender type with LB ratio of 2.5 (Table **4**)  Variation for grain quality traits in the ILsBRMRHRGLGWL/BACGCGT

Paper: PMC9637097
